Paper: PMC5362378
Gene lists read by software from the paper's tables and supplementary files (Rummagene). Names were converted to human gene symbols, whatever the organism studied; row order is not kept.

Column: v1.xml-Table_2-Gene_symbols
Genes (28): ALDH2 ALOX12 ARF3 CLU CORO1A FLNA GAPDH GP9 GSN HADHA HSP90AB1 ILK ITGA2B KRT1 KRT9 MYL6B PCBP1 PEBP1 PFKP PPIAL4A RAB27B RAB39B RAB3B RAB4B SELP STOM TPM1 TPM2
